Paper: PMC13494139
Source: Rummagene, which extracts columns of genes from supplementary tables. Genes are given as human symbols even where the study used another organism, and not in the table's order.

Column: IMT2-9999-e70157-s002.xlsx-S24-Unnamed_1; IMT2-5-e70157-s001.xlsx-S24-Unnamed_1
Genes (13): CD274, CEL, CTSF, GNRH2, HPSE, HSP90B1, KLK13, MAP3K8, MMP10, PLA2R1, SECTM1, ST3GAL1, VIT

Column: IMT2-9999-e70157-s002.xlsx-S64-Unnamed_1; IMT2-5-e70157-s001.xlsx-S64-Unnamed_1
Genes (5): AMH, CRP, IL6, SHBG, SLC1A5

Column: IMT2-9999-e70157-s002.xlsx-S69-Unnamed_1; IMT2-5-e70157-s001.xlsx-S69-Unnamed_1
Genes (5): CTNNB1, PIK3CA, PTEN, TP53, WFDC2

Column: IMT2-9999-e70157-s002.xlsx-S77-Unnamed_1; IMT2-5-e70157-s001.xlsx-S77-Unnamed_1
Genes (22): ALOX5AP, BCAT1, CD109, CLEC10A, CSF1R, CYTH4, DPP4, FIBP, FLVCR2, GDAP1, IL1R1, LRP12, PTBP1, SH3BP1, SOD1, STK25, STMN1, TFRC, TNFSF15, TROAP, UNC93B1, WT1
